Gene lists read by software from the paper's tables and supplementary files (Rummagene). Names were converted to human gene symbols, whatever the organism studied; row order is not kept.

Genes (365): INSIG1, PHLDA3, NPC1, CRTAP, PPP2R2B, CHST11, ATP9A, SV2A, NPLOC4, ATP13A4, ARSD, CEBPG, PRRG3, HMGCS1, DHCR7, KIF20A, ADGRG1, PALLD, DNAH6, VWCE, MCM4, PTCHD4, TFRC, UNC5D, PLAGL1, TRMT9B, MVD, MARK4, BTBD8, ATF7IP, CDKN2B, SNAP25, BNIP3L, NNAT, ENO1, NRXN1, KCNJ10, MT-ND4L, HNRNPA1, SSTR2, BNIP3, PPP1R17, THYN1, FKBP9, DCX, MT-CO2, WSB1, MRPS6, PFKP, HJURP, ENKUR, KIF15, LYST, ATXN2L, PLOD1, BCL11A, POLA1, CEP15, NACC2, SYNGAP1, AEN, ATP10B, HMOX1, ANKRD11, SLC38A1, SCD, NRSN1, SPART, TPP1, SC5D, NRG1, NRP2, MTHFD2, SLTM, LTAP1, TPI1, SERPINE1, P4HA1, PLAAT3, MDM2, PATL1, LIFR, GSTM5, FDFT1, IDI1, SCUBE1, EYA4, SLC7A11, SPARCL1, XPOT, SLC2A1, AKAP12, MAOB, MTURN, RRM2, RASGRP1, CARS1, CLCN6, FAM50A, DHCR24, CHST3, CDCA7, GOLGA3, ADA2, PER3, ST8SIA3, LARP1, COL1A2, FREM2, BAZ2A, GAPDH, RLF, GPRC5B, ALDH3A2, HOPX, RRAGD, CEP152, NPC2, LRRC55, SPP1, SCG5, PGD, CRH, LDLR, NARS1, EPHA2, TRPM7, ERG28, ANK3, NBPF1, MERTK, MRO, SQLE, SEZ6L, CTSL, CD63, ENOSF1, TPX2, EDA2R, RNF150, UACA, NUPR1, ACTN1, GM2A, GFAP, SLC7A5, ZFHX2, SHMT2, IRS2, FNIP1, H3-3B, ATF3, HNMT, AKAP6, FADS2, ADM, SESN2, H2AZ2, PRUNE2, CD44, TMSB10, DTL, SLC2A3, DNER, SLC5A3, WDR76, KIF1A, TSPYL5, MCM3, RAPGEF1, ZNF160, CLIP1, TNFRSF10B, CIZ1, KLHL21, LIX1, VAT1, NARF, ATN1, ALPK1, SLC38A7, GPI, PITRM1, ATP1A1, NEUROD6, PSPH, PPFIA4, CNGA3, LRP2BP, ODAD2, NCR3LG1, KDM3A, SERTAD4, SEL1L3, STMN2, ACAT2, LRRC8A, FLCN, NRP1, TUBA1A, PGK1, RASD1, HERPUD1, HMGA1, SOCS7, MAFG, CHL1, AARS1, NFAT5, ZNF334, EIF1, C14orf132, CDH23, CCNB2, NEU1, STK40, CERS1, LPIN1, RAD23A, ACLY, SERPING1, TTN, PDP2, LRATD2, NSDHL, FBXO5, TUBB, INPP5F, BRCA1, SKA3, NREP, ARRDC4, MT3, KNTC1, MTHFD1L, PGM1, TIMP2, CTSA, KCNJ2, HMGB2, NAV2, BACE2, PDK1, PREX1, GATM, DDR2, MAP1A, SYNM, EIF3A, FASN, CRY1, NCAPD2, F3, IGFBP2, RNF144A, KMT2D, RMI2, PROM1, CACNA1E, PEPD, SYBU, SEC24D, ALDOC, RAB7A, GCLM, UNC80, COLGALT2, MT1X, CPNE8, GDF11, NCAM1, SEC61A1, ZNF292, TMEM97, MKI67, MAPKAPK2, ZNF561, WDR54, PROX1, LSS, ERICH3, CYCS, SPEF2, NCKAP5, SLC38A2, HSPA9, H1-3, ASCC3, CDKN1A, SPRED3, CSRP2, ARK2C, S100B, TRIL, ZMAT3, BCOR, OSGIN1, AJAP1, PNPLA3, SQSTM1, STMN1, DNAJC15, VEGFA, GRIN2B, SCG2, KIF11, IPCEF1, AHNAK2, PODXL, LAMP1, CDKL2, H3C12, RBL1, CHI3L1, AK4, JAM2, IGFBP5, H1-1, HNRNPA1L3, YARS1, GOLGA4, LDHA, RAB3GAP2, OGA, RAB29, HK2, SLC7A1, SCN3B, USP32, PKM, FOSL1, GPM6A, SLC3A2, CALM2, ANK2, ABHD4, GSTA4, ATF4, TKT, TXNIP, PPP1R15A, PARP4, CALM1, EGLN3, CCL2, CPNE1, BCL6, CUBN, SLC6A6, PRTFDC1, LRP10, IGF2R, TUBA1B, PLXNC1, GEM, TRIB3, GJA1, ISCU, ZFP36, BMP2K, ZMAT1, PHGDH, WBP2, ME1, NRN1
Column: 41467_2021_24232_MOESM13_ESM.xlsx-Hypoxia_human-gene
Caption: guidance molecule Epha5, and cell adhesion molecule Cadm3 (Fig. 6h–o and Supplementary Data 10, **11**)  Supplementary Data 11

Genes (1526): BMP7, MYO10, KTN1, HLA-F, S100A16, GTPBP4, CDCA7, RUNX1, RNASEH2B, RNF145, ICAM1, MCM8, H4C5, APOL2, IRF2, SGO2, E2F1, ZFPM2, ITGB5, CX3CL1, ADGRB3, DOCK8, PFKP, UBE2C, KPNA2, MAP2K3, OCIAD2, FBLIM1, CTSC, ARC, OLFM1, C1RL, SPP1, ZNF775, UCHL1, PSME1, GPSM2, ANLN, DST, SESN3, CXCL10, CENPK, IFI35, PRPH, NLN, BRCA2, GRM3, H2BC14, SNAP25, NEK2, JAK3, KHDRBS3, MYOF, F3, NNAT, ABCA1, NPC1, CHRNB4, OGDH, KNTC1, TTK, POLA1, CNN3, GOLM1, FTL, CKAP5, HES6, MYADM, DMD, FARP1, HSPA2, RIGI, DTX4, WNT5A, PSMB2, TRIP13, CNOT12, SLC41A2, APPL2, MFGE8, SMAD3, PSME2, MTCL2, FTH1, WWTR1, RPN1, CEP85, GINS1, RASSF2, SAMD15, CAV2, KLF12, CD59, CIT, GRID2, KNL1, MIDN, UBE2D3, TPX2, CPE, PPP1CB, RDM1, DTX3L, DSP, EPOP, YWHAZ, ARMCX4, IL32, WTAP, CCNE2, NLGN3, GBP5, HLA-C, GTSE1, MAP2, CRB2, LAMC1, CIP2A, KIF26B, PLSCR1, KIRREL3, LRRC17, ITGB4, CEP128, CCNB1, PCLAF, PTPRT, CHD7, HMGA1, PNRC1, RHOB, GARNL3, CENPC, SP100, LDHA, MBOAT1, PPM1K, TRMT112, SQSTM1, SNX9, SEMA5A, CARS1, LRP8, MITD1, MASTL, TNFRSF1B, CENPI, BIRC5, NFE2L2, STOX2, FADS1, B3GNT5, VAMP5, LMNA, H1-4, THBS1, EEA1, NARS1, AURKA, GMNN, HIP1R, NCAPD2, WLS, SH3BGRL, NFKB2, AFDN, RFTN1, NCAM1, CD63, RIPOR3, FOSL2, CLIC1, TRAF3, IFITM2, FAM13C, REXO5, TMEM131L, CDC6, PAQR8, GASK1B, IGFBP3, GNG5, SYNPO, KIF23, PHLDA1, ASF1B, XYLT1, ATAD2, TMEM178B, DENND1B, SHCBP1, BACE2, CDC45, CCN3, COBLL1, PGD, A2M, LRRN1, LIN54, CHPT1, HIVEP3, FAM110B, G6PD, NQO1, H2AX, ASTN1, GCLM, STARD13, TNIP1, GLIS3, RASSF4, BHLHE41, PFN1, HDAC9, CENPF, REV3L, BRIP1, SDK1, KIAA1549L, RPS6KA3, HLA-B, AK4, FBXO5, GJA1, BAG3, TNFAIP1, OPTN, SCUBE1, ASIC1, ABCC3, MCM6, STAT3, GSX1, SKA1, KIF1B, DNAJC6, CD74, TFE3, C3orf70, NFE2L3, CTSO, MMD2, MTHFD1L, ELMOD1, TRIM69, CFI, ETS1, NCAM2, ANGPT1, SALL2, PLK1, ETV6, PPFIA2, FRMD4B, CNR1, ERAP2, MGST1, PHKA1, PLS3, H2AC11, LPP, IER3, PLP2, ANP32E, FGD4, VCAM1, MAPT, VRK1, ZFHX4, C5, CECR2, TPST1, MSN, INTU, NPY, RFFL, ZPR1, H3C6, ELAVL2, SNCAIP, SLFN5, TACC2, MET, SLC2A10, DBI, CPEB4, TMBIM6, KCNQ2, MIS18BP1, TSPAN17, GEN1, BCL6, NDC80, ACSL3, LRRTM3, ABR, MYH9, UBE2T, PPP1R17, FANCA, CCDC80, DRAP1, CD83, CDC7, DPP6, TAGLN2, PITPNA, COL4A5, NCEH1, RTKN2, H2BC12, PDE1C, SMARCA2, NEUROD4, SEPHS1, ARHGEF3, CDCA7L, POLQ, CYP4F11, SPAG5, TMTC4, TIMP1, PCSK1, CDIN1, PDE9A, PAQR6, MRO, CD47, SFRP2, CDH10, KITLG, KCNH7, CNTNAP1, SALL1, ANXA1, KLF9, SKP2, ALG3, IGF2BP2, TMOD3, ATP10A, IQCN, CAMK4, JUN, LYST, PWP1, MGAT4C, RMI2, H2AC16, CDC25A, ITGAV, PELI2, MCM10, RSAD2, ABCA13, LAMP3, MYD88, MPPED2, PIK3C2B, TGFBR2, HNRNPH2, GULP1, ARPC2, COL4A6, PARVA, SEZ6L, GCNT1, PSMA3, GEM, SPATS2L, MXD3, TMEM43, COL6A1, ECT2, GGH, ANXA7, GNG7, COLGALT2, ATP5MC1, PIK3R3, PREX1, ZBTB18, DAP3, CREBZF, UGT8, CRTAP, BBX, HAS2, EOMES, QPRT, GALNT17, PID1, STIL, FXYD2, RGCC, PMEPA1, CHAF1A, ZFP36, TNS3, CEBPD, ARSJ, ESR2, EGR2, ANXA2, POLA2, BTN3A2, SYNJ2, SORBS1, KIF21A, HSPA5, SPSB1, MFAP4, EXO1, ATP5MK, SPAG1, ZNF711, CTSA, NHSL1, SDC4, ASCL1, EFNB2, SPIN4, ELK3, PSRC1, OPHN1, GAS2L3, CAMK2G, ADCYAP1R1, SMIM29, DRAM1, PSD3, C5orf15, MYL12A, PI15, CAVIN1, FANCD2, IL27RA, LIF, BID, CSRP1, NRXN1, RASD1, GORAB, ARFGEF1, EPS8L1, GLOD4, EVA1A, RAB32, TCF19, HAUS1, PLB1, CAPNS1, P2RY1, MTSS1, ODC1, ETF1, NES, HIVEP1, FAT4, IFI6, PBK, GLCCI1, PDE2A, SURF4, ANK3, TET1, MMS22L, IFITM3, HAPLN1, DDX21, MT3, BLM, FRMD6, AHNAK, NPTX1, BEND4, SMC2, DRP2, RAP1GAP2, IFIH1, NLRC5, CD151, HBEGF, NCAPG2, H1-1, INCENP, RARRES2, LIMS1, SORT1, NOVA1, THRA, EPN2, HMGN5, TMPO, AUTS2, H2AC14, CLIP1, RIPOR1, TRMT9B, CENPA, PTCHD1, RASSF8, NRP1, TNPO3, ORC6, SLC4A7, FOXN3, PROX1, DEK, GRIN2B, CDCA2, BLACAT1, PDP1, CASP1, TDP1, ADGRB1, XRCC2, ARHGEF26, MGST3, SCN4B, SMOC1, EDNRB, CDK2, PTPRD, DTL, TMEM50A, SEMA5B, TUBB2B, UBE2Z, GFAP, SCLT1, NAV1, AGRN, PIM1, PPTC7, KCNA2, DNAJC10, ACTN1, KIF20B, TMED10, KIF5C, CAPN2, CENPM, PBX1, PCGF5, MYCN, MAP3K1, LURAP1L, TPM3, KIF18A, NUDT1, SLC25A29, GABRE, NCAN, NSD2, FRMPD3, NEUROG1, UBASH3B, AQP4, PDIA5, KIF11, TRIM2, TMEM200C, CYP1B1, KREMEN1, TFPI2, ID4, NMI, ERRFI1, NSDHL, NRP2, CRB1, CCDC15, FAXDC2, VCAN, BCHE, MLC1, SEC61A1, AURKB, NOSTRIN, HECA, EME1, ZC3HAV1, SCD5, RPA1, PLPPR4, ITGA6, GBP2, B2M, GABRA2, RCAN1, ADAR, E2F2, ZGRF1, PSMB8, JARID2, DNMBP, PSMC4, C1S, SYT2, ELL2, SPC24, CDK1, SOD2, PRIM1, FHOD3, PLCE1, ZNF331, F2R, SPRED3, TNFAIP3, ANKS1B, PEG3, ARHGEF9, DIAPH3, ZDHHC9, RGL1, NEK10, B4GALT5, HJURP, C3, CPNE8, PTPN12, LDLR, S100A6, HSPA12A, ITPKC, IQGAP3, TIMP4, SLC12A6, LIG1, KIAA0040, RRM2, GPATCH4, TRIM25, AHR, SPON1, LPCAT1, ATP6V1B2, PAWR, PDS5B, TRIM14, CEP135, IGFBP2, TNFRSF10B, MYL12B, CENPH, HMGB2, PLA2G4C, RACGAP1, ORC1, CAMK2D, AMPH, WIPF3, FLII, ADAM12, VGLL3, PDE1A, MNS1, ZNF558, SOCS2, NABP1, FGF1, LPIN1, CDV3, LACC1, SLC13A5, CHODL, SMC5, PLLP, HS6ST2, PLEC, RFC3, REEP1, SLC6A6, TYMS, CCND2, KLHL23, H4C3, SFRP1, DHCR7, KIF18B, CDCA3, INPP5F, GHITM, WDR44, AMER2, RECQL4, IFNGR2, TNFRSF1A, DBF4B, TNC, TMEM123, ADAM22, SPHK1, HELB, TENM2, S100A10, NAMPT, RTN4, MRE11, KLHL4, CDC20, SPECC1, PPARGC1A, RARS1, SHISA5, TNFRSF12A, DDX60L, MAOA, CDON, GBE1, CYLD, ATP1A2, RAP1GAP, CKAP2, GPC1, SOCS3, SLC25A18, CKS2, TRIM22, STMN1, MAMDC2, FILIP1, TP53, DCT, PDPN, PSMA7, COL4A2, AGT, PTTG1, VEPH1, AGO1, KAT6B, KIF24, CASQ1, CTSS, CTNND2, DACT2, RBL1, NEIL3, SPC25, GSR, IRF1, UAP1, NOTCH2, JADE1, IRAK2, NOTCH1, CDH20, HMOX1, E2F8, NPY2R, PLPP6, ACBD7, ADAMTS1, ITGA5, ATXN1, BCAN, IFIT3, PARP9, SPDL1, BUB1, ACTR3, CSTB, NEK6, MMP7, FGF2, COX6C, ARRDC4, LRFN5, S100B, PKMYT1, DNTTIP2, ACTR3B, NEDD4L, POU2F1, TNIP2, UNC5D, MID1, CCNG2, CLASP2, ERAP1, QPCT, SLC12A2, MDGA1, AXL, UBAP1, HIVEP2, LMLN, PEA15, CDT1, SLC35F1, APRT, B3GLCT, KCNMA1, SIPA1L2, NUF2, IFNAR1, FEZ2, SLC12A7, RNF144A, GRIN2A, DSN1, SLC6A1, LGALS3BP, BIRC3, WDR43, ANXA5, EHBP1, CPLX2, BRCA1, TAX1BP1, OSBPL5, YME1L1, HES5, BARD1, CAV1, IL11, ARHGAP42, MYO16, NEGR1, PLXNC1, PPP1R3C, MDM2, PPP1R18, SMS, RAD51AP1, ARHGAP19, DDX60, RNF181, PCDH1, OR2I1, MYO6, PRAG1, CHRDL1, SLC7A1, SSBP1, DCBLD2, RAB39A, TRIP6, CHI3L1, CDC25C, ZHX3, WDR62, PDE3A, MPHOSPH9, NFKBIZ, CLSPN, PTAR1, OMG, SLIT2, TAP2, NUAK2, RRAS, OAS3, TXN, SAMD4A, MMP28, TGIF1, HELLS, CKAP2L, FBN2, GABRA5, TRIM59, NEURL1B, CLVS2, ASAP1, WDHD1, SLC5A3, CYSTM1, AGTRAP, DNAH5, MCM5, HTR2A, ITIH5, SCN9A, VAT1L, USB1, F2RL1, CEP97, ARL6IP5, TK1, TMTC2, CASP3, INSM1, FZD5, SGPP2, ARHGAP11A, MAGI2, TRIM8, ZNRF1, NCAPG, TROAP, RAB7A, ABAT, TNFRSF19, ETS2, ARHGAP21, CCNB2, CSPG5, TMBIM1, FANCM, HADH, AAGAB, KLF5, TACC3, PTP4A2, DENND2A, PSD4, VCL, TBC1D31, KHDRBS2, MMP16, MEIS2, IFI16, EVA1B, NFKBIA, ARPC3, CSMD3, PHYHIPL, SACK1G, PRTFDC1, LZTFL1, VASN, YAP1, FNDC3B, PDLIM5, CNTNAP2, MDGA2, RUBCNL, CXCL1, WSCD1, MSANTD3, SLC43A2, ADORA2B, PLK4, ADCY2, TALDO1, SPOCD1, SLC35F2, GPRASP1, MKI67, ROCK2, LMO3, TRIM56, UTRN, LAMB1, TRPC3, SLC39A14, WARS1, MYORG, IDH1, TRIM9, TENM1, ZDHHC22, DHFR, CEP152, COTL1, TRAF1, TNFAIP2, IL6ST, RGS12, ASPM, CEMIP2, RBP1, FOXN4, ZNF704, PKM, SLC1A5, OLIG2, SH2D5, LSAMP, ZEB1, TRAF6, FEZF2, TPM2, FOXG1, PLAU, PPP1R3B, FAM181B, TIFA, CD44, SGO1, FOXP2, CEBPB, WDR76, ADAMTS6, ANKRD33B, BEND3, NRG1, RASGRF2, ITGA9, NFIA, MCTP1, TAPBP, ADAMTS16, HNMT, SHB, STAP2, MMP19, SYNGR2, GINS2, SRGAP3, ALPK1, NBPF19, SH3PXD2A, LMNB1, CBX5, MASP1, PRDX5, SEC61G, CKAP4, STC2, OSMR, TRIB1, SLC2A1, SPRY2, SLC7A11, PSMB4, NEFL, PTPN2, LGALS3, C1R, ZFP36L1, GBP4, ARF3, ATP13A4, AIF1L, ZNF483, LEMD1, H2AC13, HASPIN, NEMP1, PIF1, ATP8A1, CPD, NT5E, CCL2, PGM2L1, CKB, COL22A1, SDC2, SHISA6, SLC4A4, H2AC21, CENPE, TFDP1, PCDH8, RPA2, FAM171B, CYFIP1, KIF15, EFNA5, EZH2, YBX3, PIMREG, CCT2, RBM3, APBB2, CCN2, CDO1, CARHSP1, EBF1, MFAP3L, SYT12, IQGAP1, CREB3L1, VPS13C, SORBS2, APLF, CDKN2B, CCDC14, EMP3, ELAVL4, CENPU, GRIA4, SNTG1, SOX6, IFT57, ADAM23, POLE, DNAJA1, IFIT2, SACK1D, SOX1, TBC1D23, FOS, C1QTNF6, FANCG, TICRR, APOLD1, CASP7, DSCAML1, GLI3, SOX3, RDH10, S1PR3, CREB3, UACA, BATF3, SLITRK2, TMED9, CXCR4, MICALL2, TFAP2C, DYNC2I2, VAV3, SH3BP4, HIRIP3, RHPN2, KCTD12, ZBTB20, GBP3, FAM167A, PER3, AHNAK2, CRIM1, BAZ2B, RRP15, MYC, PJA2, NME7, IGFBP7, TRIL, PCDH11X, SHKBP1, C2CD2, TPBG, UPP1, APOL6, ELF4, KCNJ16, ELOVL2, ATF3, LHFPL3, PHGDH, ACTN4, PRDM4, TNIK, NFKBIE, TIMELESS, HLA-A, NKAIN3, B4GALT1, SF3B6, GPR158, COL4A1, PRKD1, FUT8, FAM184B, VIM, OLIG1, TOX3, CDCA8, IL13RA1, LHFPL6, RAB13, GBP1, RTN3, DLG1, ZNF682, FRY, NHSL2, ADGRA1, CA14, MAD2L1, NT5DC2, GRAMD1B, RRM1, CCDC18, RORA, BIRC2, H2BC9, SPOCK2, ARHGEF40, ROBO2, DONSON, RCN1, PAK1IP1, CST3, CCT6A, SMAD1, H4C8, SCRN1, UHRF1, C2orf72, REPS2, POU3F4, FADS3, HMGA2, EFNB1, CENPN, LPL, BCL2, SYNGR3, NDRG2, PLCD3, H3C11, DPP3, INAFM2, CRY1, ADGRV1, MX1, GCLC, APOE, IRS2, YWHAB, UCP2, ZNF217, FOXN2, SYNE2, STAT1, CD2AP, LAMA5, GPM6A, MCL1, NREP, NAV2, FGF12, TMEM205, PARD6B, DPH3, MCM3, NPC2, EBNA1BP2, MEGF10, KMT2C, ASXL3, SERPINB8, H2AZ2, RND3, CDK6, MAFF, PPP2R2B, ABLIM1, CHD3, EPM2A, SMC4, ITGA3, BUB1B, FANCI, CDK5RAP2, H1-3, KIAA0930, DDIAS, WASF3, LGALS1, FOXM1, TTYH1, C1orf21, MSRB3, COL9A1, CFAP263, NCAPH, PEG10, ARID5B, NFKB1, CDKN1A, CSF1, PDK4, SAMD9L, PDE4DIP, BRINP2, MIDEAS, PLEKHA4, THSD7A, H1-2, ST8SIA1, INHBB, KIFC1, SOX4, CAVIN3, TPM1, POU3F3, ADAMTS9, SGK1, RASSF9, CHEK1, TXNRD1, GNL3, CPNE5, CCDC150, DLGAP5, ZNF385D, MERTK, MGAT4B, DNER, NBPF1, SOBP, PARP12, CTSL, FUT9, KCNJ2, CEP55, S1PR1, SLIT1, FAS, SSB, IRAK1, MAPRE2, LGR4, MYBL1, XPOT, ZNF267, KLF6, FHL2, KIAA1217, CNKSR2, BCL3, GNAI2, PARPBP, RUNX2, CPAP, PSMB9, NKD1, GAL, PRDX6, SLC2A12, PARP14, GNAO1, CXXC4, RELB, TMT1A, DRD4, SEL1L3, SKA3, LRRN3, ACACB, PCDH7, B3GALT2, PTX3, TMSB15A, DAB2, HSPB1, HEXB, MVP, FAM111B, FGFR2, DLL1, NPAS3, MND1, KIF4A, BTBD17, DDX5, ADD3, ARHGAP32, ZNF850, HSPG2, S100A11, MAGI1, NEXMIF, P3H2, PENK, KIF14, H1-5, CXCL12, MOCOS, MGLL, COL14A1, FSIP1, TM2D2, ETV1, POC1A, BMAL2, TACR1, PIK3CD, CSTPP1, CLCF1, RASGRP1, CCN1, VMP1, PSIP1, SMAD9, LRIG1, SHC3, FSTL5, CSGALNACT1, EYA2, TLR3, CHAF1B, ALAS1, PSMB6, GPR176, SLC8A1, NCAPD3, RALGAPA2, IL1R1, MYO3A, CCNA2, CEP192, AGPAT5, RND2, ESPL1, NRCAM, POMP, ACSL5, CADM2, PSMA5, CAST, COL6A2, PRC1, PARP8, FBXO32, DCX, PODXL, ZWINT, NASP, TOP2A, SYNM, PDZRN4, RAD18, FBLN7, CDK5R1, COL1A1, SSX2IP, CHST1, ADM2, BNC2, IRF7, ZNF730, TAOK3, MAP2K6, LMAN1, DTHD1, EHD2, RBMS1, CHST15, ARHGAP5, LUZP2, ST6GALNAC5, TNFRSF10D, SPEG, KIF2C, DEPDC1, H3-3B, EEPD1, NUSAP1, GPAT3, SERPINH1, KCND2, ZNF519, JUNB, PLPPR1, MYBL2, MAN1A1, WWC2, CCDC47, HLA-E, CDCA5, F2RL2, H3C12, SLC15A2, CREB5, PLXND1, TMSB10, RCBTB2, SH3BGRL3, SH2B3, SLC24A3, FOSL1, KIF22, NHS, RNF19A, ALPK2, ERI1, ACVR1, RHOC, NDRG4, CDCP1, DPYD, SP110, SLCO5A1, CDKN2C, MCM4, KNSTRN, DGKB, MN1, ATP1A1, DKK1, SH3RF3, TMEM132B, ARHGEF4, KIF20A, RRP12, MFHAS1, CENPO, ST6GAL2, NHLH1, ARHGAP36, CCDC122, SLC2A6, CXCL2, TUBA1C, RNF152, CETN2, DLL3, INPP4B, DNA2, EIF5A, GAP43, NEUROG2, ANKRD44, ADAM9, TAP1, KAT2B, SGK3, PTPRE, NIN, KIF4B, LDLRAD3, ERCC6L, MELK, RASAL2, ARHGAP29, SALL3, DUSP3, CNTN4, SMYD3, HSPA4, SAMD9, GRIA2, FLOT1, ENO1, ATRNL1, CAMK2N1
Column: 41467_2021_24232_MOESM13_ESM.xlsx-TNF_human-gene
Caption: guidance molecule Epha5, and cell adhesion molecule Cadm3 (Fig. 6h–o and Supplementary Data 10, **11**)  Supplementary Data 11

Genes (305): MAD2L2, RAI14, FBLN2, CLCF1, SEZ6, SH3BP4, RPRM, NEK6, SNPH, PRKCQ, COL5A1, ACSS1, MAP3K1, PAPPA, CP, ANGPT1, PRRG4, CXCL1, RELB, TACC2, TRIM47, CSF1, NOCT, IFI44, HIVEP2, CX3CL1, NTN4, LGI2, APOE, GFRA2, LCN2, GRIA3, CAV1, CCL2, TNFAIP3, PRKCD, NFKBIZ, SPATA13, ITM2C, PRAG1, ADCYAP1R1, FAT3, MAPKAPK2, KCNC4, CDKN1A, KIAA1217, TNC, VCAM1, TUB, BCL6B, GPR37L1, SEZ6L, NCALD, NTSR2, SVEP1, PAM, CEP131, S100A11, TSLP, ABHD17A, CSPG5, ENPP2, PLXNA2, RTP4, TRIM25, SPARC, NR2E1, LINGO1, SPTA1, VIM, CASP12, SERINC5, PYGB, EGR2, MGLL, LIX1, CHST2, NIBAN1, FABP7, CASP4, SLC5A3, SLC35F1, LAPTM4A, GBP5, GSAP, UACA, LRRC8B, KIF5C, CSMD1, SPP1, SHISA3, HBEGF, IFITM3, MYO10, SDC3, ITIH5, ADGRG1, NHS, RAP2C, CTPS1, STX11, RGS16, ANXA5, ERAP1, CD83, GPR17, PPFIBP2, TMEM200A, MFGE8, CD9, ITGA1, DSCAML1, LAYN, RGS9, HAS2, SLC6A6, CDKN2B, ICAM1, COL12A1, FEZ1, GTPBP1, LMF1, GBP3, SHC4, CARHSP1, TRIM56, RGCC, NID1, DLL1, SLC6A11, NCOR2, GAS6, LTBP1, PDPN, BCAN, MFAP3L, RTN4, THRB, CEBPD, ADAMTS12, S100A10, CCNG1, RGS3, ADAMTS20, GPT2, DLC1, CYBRD1, IFITM2, NHSL2, PARP3, F2RL1, PIK3R2, PTX3, SLC24A3, ASRGL1, PLD1, SLC19A2, FZD7, DOCK7, RRAS, LGALS3BP, SLC38A3, MICAL2, FAM174B, C3, KCNIP1, DIO2, GCNT4, INPPL1, NAP1L5, TRIL, PDE7B, IGFBP4, APOBEC1, TYRO3, OSMR, ADAMTS1, SORBS1, AHNAK, RIPK2, SPON1, ANXA2, IER5, SSC5D, AKAP12, TTYH3, IRF2BPL, LRRC4B, CCN1, KLF6, WSCD1, CAMK2A, SH3PXD2A, MAP1B, IER3, NSG2, PAQR7, TRAF3, TACR1, PPP1R3C, PHLDA1, CCND2, STEAP4, TTN, RASSF2, NFE2L2, ANXA3, MET, MAP3K7CL, CD44, CYLD, NACC2, SGMS2, S1PR3, CST3, TPCN1, RAMP1, TXN, TNFAIP8, CPNE8, HMGA2, NXPH1, TNFAIP2, RNF213, SLC30A10, ASIC1, EDA2R, GLIS3, RHBDF2, GALNT10, NFKBIA, PAQR5, LNPEP, PLAGL1, SLC7A11, GBP6, PARD6B, ZNRF1, OSBPL6, EFHD2, PARP8, FGFR3, GLIPR2, ZFAND5, HSPB6, LIMCH1, GRIN2B, BIRC3, TM4SF1, ANO3, SEMA3C, IGFBP3, NDRG2, CAV2, SLC22A17, SHISA6, PRRX1, RCN3, SLC25A5, CNP, SOX7, COL4A6, PRKD1, PROKR1, BST2, GBP2, ADGRG6, NFKBIE, IFIH1, DPP6, CMTM5, FAS, RIGI, SYNJ2, MMD2, MYOF, JAG1, RHOU, CCN2, RBMS3, IFNGR2, PDGFB, A2M, PARP14, CREB5, GM2A, NOL4L, BMPR1A, NRG1, PTPN2, ARHGAP29, TLR2, FMNL2, SLC6A1, RGS8, OCIAD2, B2M, ANK3, GRK3, COL9A3, NPVF, DNER, CXCL10, SOX8, SEMA3A
Column: 41467_2021_24232_MOESM13_ESM.xlsx-TNF_mouse-gene
Caption: guidance molecule Epha5, and cell adhesion molecule Cadm3 (Fig. 6h–o and Supplementary Data 10, **11**)  Supplementary Data 11

Genes (9): CALHM1, KCNJ15, SLC17A1, STRA6, KLRD1, SLC17A3, SOHLH1, CCIN, DUSP9
Column: 41467_2021_24232_MOESM14_ESM.xlsx-acute_culture_serum-gene; 41467_2021_24232_MOESM14_ESM.xlsx-human_graft-gene; 41467_2021_24232_MOESM14_ESM.xlsx-human_hypoxia-gene; 41467_2021_24232_MOESM14_ESM.xlsx-human_polyic-gene; 41467_2021_24232_MOESM14_ESM.xlsx-human_tnf-gene
Caption: poly I:C-, TNFα-treated, and untreated control astrocytes from both human and mouse; Supplementary Data **12**  Supplementary Data 12

Paper: PMC8233314
